Gene lists read by software from the paper's tables and supplementary files (Rummagene). Names were converted to human gene symbols, whatever the organism studied; row order is not kept.

Genes (62): AKR1B10, AKR1C2, AMTN, AOPEP, APOD, ATP1B3, C1QB, CAV1, CCL5, CKS1B, COL1A1, COL1A2, COL3A1, COL6A3, CRYAB, CTHRC1, CTSB, CTSK, CXCL10, CXCL14, DCN, FABP5, FN1, FSCN1, IGFBP6, IGFBP7, ITGA6, KRT14, KRT16, KRT17, KRT5, KRT6A, KRT6B, LAMC2, LGALS1, LUM, LY6D, MGP, MMP1, MMP10, MMP11, MMP13, MMP7, MT1E, MT2A, PDPN, POSTN, PTHLH, RARRES2, S100A2, S100A8, S100A9, SFN, SFRP2, SPARC, SPRR2E, TAGLN, TKT, TNC, TNFRSF12A, TUBA1B, VIM
Column: mmc2.xlsx-Table_S1_The_top_20_marker_gen-Gene

Paper: PMC10924139
